Gene lists read by software from the paper's tables and supplementary files (Rummagene). Names were converted to human gene symbols, whatever the organism studied; row order is not kept.

Genes (237): ZNF302 CELF3 SLC45A2 HSD3B1 ASB2 ZNF154 WNT9A AKR1C3 ANXA8 HID1 FLT1 CYP8B1 RBL1 NLRC5 ASDURF SLITRK5 NRK IGF2BP1 IL21R PRRT4 PDGFA MUC4 GRAMD2A BRINP2 CD14 ESPN NTF4 LOC105373989 IL36RN ADIRF COL4A3 CSF1R SERPINA5 DRP2 ANXA8L1 DMPK UST NAV1 PRR16 PLEKHG1 STK32A SAXO2 ZFPM2 TRIM31 SERPINA3 CHPF2 DMC1 PHOSPHO2 PHACTR3 SHISA3 PLEKHA7 INHBA FANCI SLC22A4 PROS1 TBX2 STARD4 TNF C5orf63 FOXP3 KLK9 SLC41A2 ARL10 PRKDC CGB5 WHRN KIAA1755 TNFRSF6B INHBB SLC1A1 FUT3 GPR19 PDGFRL LONRF2 TENM4 MVP IGFBP4 ABCB4 RMDN2 CACNG8 COL4A4 MYBL2 CYP1B1 ANKRD37 TRIM29 TIMM8A GBX2 DEPTOR ZNF596 WNT4 LOC105377805 HAS3 LY6K TCN1 FLI1 H3C1 FAM186B ARSK BICDL1 ABCA1 XKRX TMEM140 PKIA IFITM10 NKD1 GCNT3 TNFSF14 PDZK1 FXYD3 FLRT1 GALNT12 SERPIND1 SLC44A4 BTN3A3 ASRGL1 ECM2 SERPINB3 NR4A2 MFSD2A GDPD3 FOXI1 SLFN11 HPSE2 MINAR1 EFCAB6 BDH1 ABTB3 SLC26A9 SCG2 KLHDC7B SDCBP2 FER1L6 SMCO4 TMOD1 MSMP FTH1 SPOCK2 MEOX1 TJP3 SERPINF2 FAM43A PADI3 RPP25 MCM4 IL1RN SERPINB4 PEG10 SACK1D IDO1 SERINC5 CYSTM1 PGAM4 CXCL5 ARX RORC MAP7D3 SYN3 CALB1 IGDCC4 PITPNM3 APOL2 PTPRR SRPX MYH7B FCGBP RND1 NECTIN4 TSPAN18 RLN1 TTC9 ABCB11 CNTNAP3B ANKRD36C C11orf65 IGSF23 MROH8 CFB AADACL3 PRR29 IL32 METRNL COL4A6 ARG2 PCDH18 TMEM269 PIANP KRT17 CAPSL LILRB3 FANCL AKR1B1 SGK1 TNFRSF11B CCNA1 AKR1C1 MMP9 ANKRD63 ANG CEP19 PFKFB1 RP1L1 TNFAIP8L2-SCNM1 CAPN12 UGT2B7 S100A6 FZD4 KDELR2 KIAA0319 LTB BDKRB2 NT5E ADORA1 SAT1 ABAT FA2H C2orf78 LRRK1 MAP2 DISP1 MNX1 MEF2C SGK3 CSF3 SVEP1 FIBCD1 ATP2A3 LGALS12 FRY FAM178B IFT70A HSPB8 APLN ZNF28 PRKAR1B CYP2E1 TMPRSS2 FSD2
Column: 12916_2023_2763_MOESM2_ESM.docx-2-genes; 12916_2023_2763_MOESM2_ESM.docx-2-genes_1; 12916_2023_2763_MOESM2_ESM.docx-3-genes
Caption: the 1987 drugs inhibited cell invasion by at least 50%, including 9 chemotherapy agents, 3**2**  Additional file 2: Table S1. Secondary drug screening of 87 hit compounds. Table S2. Third drug screening of 25 hit compounds. Table S3. Differential genes affected by NTZ in RNA-Seq. Table S4. TPM of PC-3 cells with KR and KQ in presence or absence of NTZ in RNA-Seq. Table S5. The significance of overall survival of NTZ-downregulated genes or NTZ-upregulated genes in SU2C database

Genes (118): LTB RPP25 PIANP NTF4 SCG2 MCM4 LY6K FLT1 FLI1 NRK SLITRK5 FAM43A ANKRD36C BDKRB2 ANXA8L1 SVEP1 IGFBP4 ECM2 ABTB3 MYBL2 LILRB3 GBX2 FOXP3 KIAA1755 ABCB11 PCDH18 ABCA1 SAXO2 CAPSL TNFRSF6B DMC1 DEPTOR BRINP2 FZD4 PHACTR3 IGSF23 FOXI1 PRR29 LONRF2 ZFPM2 TNFRSF11B GPR19 APLN COL4A6 RP1L1 TCN1 SGK1 SERPIND1 CSF3 HSD3B1 ZNF596 IL21R C11orf65 PEG10 ADORA1 ASB2 IFT70A MAP7D3 EFCAB6 MMP9 SERPINB4 TIMM8A RBL1 PADI3 SERPINA5 FAM186B SERPINA3 C2orf78 ZNF154 SLC45A2 PGAM4 TSPAN18 KLK9 FANCL ZNF28 CNTNAP3B XKRX MYH7B PHOSPHO2 HPSE2 CACNG8 INHBB TENM4 PRR16 NKD1 ARL10 PRRT4 SLC22A4 FLRT1 FCGBP RLN1 CELF3 SERPINB3 CXCL5 SHISA3 SACK1D ABCB4 IGF2BP1 AADACL3 DRP2 C5orf63 SLC26A9 ASRGL1 FANCI ZNF302 CEP19 ANKRD63 HAS3 TNF INHBA PRKDC FSD2 MNX1 MROH8 PFKFB1 LGALS12 CD14 MEOX1
Column: 12916_2023_2763_MOESM2_ESM.docx-4-gene

Genes (111): MUC4 ANKRD37 STARD4 STK32A S100A6 CYP8B1 TMEM269 BTN3A3 TNFSF14 METRNL HSPB8 APOL2 SLC1A1 ESPN SERPINF2 SDCBP2 MFSD2A NAV1 SYN3 ADIRF SGK3 RORC SERINC5 SLFN11 TRIM29 FTH1 SRPX IFITM10 FA2H CFB KDELR2 KRT17 IL1RN LRRK1 ABAT TMPRSS2 GCNT3 TRIM31 CYP2E1 SPOCK2 DMPK NLRC5 TJP3 MEF2C AKR1C1 HID1 UGT2B7 ARSK KLHDC7B NECTIN4 ATP2A3 CCNA1 IL36RN ANXA8 KIAA0319 IDO1 AKR1C3 FUT3 WHRN CYSTM1 SMCO4 SAT1 SLC41A2 CGB5 UST TMOD1 FRY ARX PLEKHA7 WNT4 CHPF2 PRKAR1B FAM178B AKR1B1 IGDCC4 PTPRR FIBCD1 FER1L6 CALB1 PDZK1 CAPN12 NR4A2 PDGFA BICDL1 BDH1 GDPD3 PLEKHG1 TMEM140 ARG2 COL4A4 CSF1R RMDN2 CYP1B1 PITPNM3 PDGFRL TTC9 SLC44A4 MVP ANG FXYD3 IL32 PKIA WNT9A GALNT12 NT5E PROS1 COL4A3 TBX2 DISP1 MAP2 RND1
Column: 12916_2023_2763_MOESM2_ESM.docx-4-gene_1

Paper: PMC9945734
